Paper: PMC3651752
Gene lists read by software from the paper's tables and supplementary files (Rummagene). Names were converted to human gene symbols, whatever the organism studied; row order is not kept.

Column: v1.xml-Table_1-CaMP_score
Genes (20): ADAMTSL3, APC, CSMD3, EDRF1, EPHA3, EPHB6, FBXW7, GUCY1A2, KRAS, LAMA1, MAP2K7, NAV3, OR51E1, PIK3CA, PTEN, SMAD2, SMAD4, TCF7L2, TNN, TP53

Column: v1.xml-Table_1-MutSig_score_Hypermutated
Genes (20): ACOT12, APC, ATP6V0D2, BRAF, CASP8, CDC27, DMD, FZD3, MAP7, MIER3, MYO1B, P3H2, PTEN, PTPN12, RARB, SLC9A9, SLITRK6, SMAD4, TCERG1, TPTE

Column: v1.xml-Table_1-MutSig_score_Non-hypermutated
Genes (19): ACVR1B, AMER1, APC, ATM, CTNNB1, EDNRB, FBXW7, GALNT17, GPC6, GRIK3, KRAS, NRAS, PIK3CA, SMAD2, SMAD4, SOX9, TCF7L2, TP53, TTN
